Source: Rummagene, which extracts columns of genes from supplementary tables. Genes are given as human symbols even where the study used another organism, and not in the table's order.

Genes (607): ABCA4 ABCD2 ABCG2 ABI2 ABL2 ACADM ACADSB ACAT2 ACOT4 ACOX2 ACP7 ACSL3 ACTA1 ACTN1 ACTR3 ADAP2 ADCK2 AFAP1L2 AHCYL2 AHR AICDA AKR1B1 ALDH3B2 AMD1 AMMECR1 AMOTL2 ANKRD28 ANXA2 ANXA6 APOA4 APOC3 APPL2 AQP11 AQP3 ARFIP1 ARG2 ARHGAP18 ARHGEF26 ARL4A ARPP21 ASL ATF2 ATG10 ATIC ATOSB ATP1B1 ATP2B1 ATP2B4 ATP6V0A4 ATP6V0D2 ATP6V1C2 ATP6V1E1 ATP6V1G3 ATP8A2 AUTS2 AXIN2 B2M B3GNT2 B3GNT3 B4GALT1 BAD BATF3 BCAN BCL11A BCL2L1 BCL2L14 BEX1 BIN2 BLTP2 BLVRB BTBD10 BTBD3 BTG2 BTN1A1 C10orf67 C1QA C2CD2 C4BPA CACUL1 CALCB CALD1 CALR CAMK2D CASP10 CASQ2 CCDC18 CCDC198 CCDC68 CCN1 CCR1 CD200R1 CD24 CD244 CD247 CD55 CD59 CD63 CD70 CD9 CDC14B CDH2 CDK6 CDR2L CEP57L1 CEPT1 CES1 CFD CHL1 CHPT1 CHST9 CIDEB CLDN4 CLDN8 CLIC4 CLIC6 CMKLR2 CNDP2 CNKSR3 CNN3 CNOT6L CNPPD1 CNRIP1 COX4I1 COXFA4 CRLF3 CSRP2 CST6 CTNNAL1 CTSB CTSC CTSL CUL9 CXCR4 CYB5A CYP2B6 CYP2R1 CYP7B1 DAB2 DARS1 DCAF6 DCK DDX21 DENND2C DEPTOR DKC1 DLC1 DLD DMXL1 DNAI3 DNAL1 DPPA2 DPPA4 DRAM1 DSTN DTX3L DUSP18 DYNC2I2 DZIP1 E2F6 ECHDC2 ECM1 EFHD1 EFNA1 EGLN3 EIF2S3 EMB EPAS1 EPHA2 EPHB2 EPS8L1 ERAP1 ETHE1 ETNPPL ETV1 EXPH5 EXT1 EZR F2R FAAH FAM107A FAM111A FAM131C FAXDC2 FCGR2B FCGRT FGD6 FGFR2 FGFR4 FN1 FOXP1 FOXR1 FSD1L FST FZD3 G3BP2 GADD45B GALNT3 GALNT7 GALT GATA2 GATA3 GCM1 GDPD1 GGT1 GJB1 GLIPR1 GNG2 GNPDA1 GPAM GPR137 GPR143 GPRC5B GRAMD1C GRHL2 GRK5 GTF2I GUSB HAO1 HAPLN3 HBEGF HCCS HDAC2 HEBP1 HENMT1 HERC5 HEXB HIP1 HJURP HNF1B HNF4A HPCAL4 HS1BP3 HS3ST5 HSD17B14 HSD17B4 HSPA12A HTR1D IDH1 IFI35 IFIH1 IFT38 IFT52 IGF2BP2 IGSF3 IL6 IL6R IL6ST INSR INTS13 INTS2 IQCB1 IQSEC1 IRF9 IRGQ ITGA4 ITGAV ITGB1 ITPK1 KCNIP4 KCTD9 KDM2B KIAA1217 KIF1C KIRREL1 KIT KLF4 KPNA3 KRT18 KRT8 KYAT1 LAMC3 LAPTM4B LARGE2 LAT2 LCP1 LGALS3 LIMA1 LIMK2 LIMS2 LITAF LMAN2L LMO1 LPCAT1 LPCAT2 LPIN3 LRAT LRRC8C LRRN3 LTA4H LXN LYPD1 LZTS1 MAGED2 MAP1A MAP3K1 MARCKS MAST3 MCOLN2 MDK MDN1 ME1 ME2 MEF2A MEGF11 MEP1B MERTK MESD METAP1D MFGE8 MFSD2A MGAT4A MGLL MGST2 MIMS1 MIOX MKRN1 MMP2 MMS22L MOGAT1 MOGAT2 MORN2 MOV10 MPDU1 MPST MPZL2 MTMR11 MTUS2 MVP MYC MYCBPAP MYH10 MYL3 MYO5B NAT1 NBAS NCOA7 NGEF NINL NME1 NOCT NOSTRIN NPC2 NR5A2 NRBF2 NTRK3 NUAK2 NUCB2 NUDT12 OAT OCIAD2 OCLN OGG1 OLFML1 ORMDL1 OSBPL1A OSBPL7 OTX2 PACSIN2 PAIP2 PARD6B PCED1B PCNA PCSK7 PCSK9 PCTP PDE3B PDE6A PDGFA PDGFRA PDIA3 PDIA4 PDIA6 PDLIM1 PDPN PECAM1 PGA5 PGAP6 PGCKA1 PGM2 PHACTR4 PKP2 PLA2G12B PLET1 PLIN2 PLK2 PLLP PM20D1 PM20D2 PMAIP1 PNP PODXL PON2 PPA1 PPIP5K1 PPM1F PPP1R14A PPP2R5A PRDX2 PRELID1 PROC PROM1 PROS1 PRR13 PRRC2C PRSS36 PRTFDC1 PRXL2C PSAP PSME2 PTCHD3 PTGES PTGS2 PTH1R PTK2B PTPRA RAB11A RAB11FIP4 RAB25 RAB3IL1 RAB7B RAC3 RALGDS RAPGEF1 RARB RARG RASGRP1 RASL11B RDH11 RDH16 REEP5 RETREG3 RFFL RGN RHOV RIMKLB RNASE10 RND3 RNF11 RNF125 RNF17 ROR1 RPIA RPN2 RPS4X RSPO3 RTN3 RUNX1 RUNX1T1 S100A10 S100A11 SACK1B SALL2 SAT1 SATB1 SCIN SCML4 SCPEP1 SDCBP2 SEMA3F SERINC1 SERPINB10 SERPINE2 SEZ6L2 SFN SFRP1 SFT2D1 SFT2D2 SGSH SH3BGRL SH3BP5 SH3GL2 SH3TC1 SHF SIAH2 SIDT2 SIPA1L1 SIRAL1 SIRT4 SLAMF7 SLC15A1 SLC19A3 SLC22A5 SLC25A25 SLC25A6 SLC26A4 SLC28A2 SLC28A3 SLC29A1 SLC30A2 SLC30A7 SLC34A2 SLC39A1 SLC3A1 SLC3A2 SLC44A2 SLC49A4 SLC7A7 SLC7A9 SLC9A8 SMC3 SMIM30 SMPD1 SMPD3 SNX7 SOAT1 SOAT2 SOX2 SPACA1 SPAG1 SPART SPATA6 SPCS1 SPCS3 SPIC SPINT2 SPRY1 SQSTM1 SRC SRM ST7L STARD3NL STAT2 STAT3 STK39 STON2 STRIP2 STT3A SUB1 SUGP2 SUOX SYCP1 SYCP3 SYDE2 SYK SYNE3 TAC4 TACSTD2 TAF7L TAGLN2 TAPBP TARBP1 TCEAL8 TCIRG1 TCN2 TEAD1 TECR TECTA TEX12 TFAP2A TGFBR3 TGIF1 TIMM8A TIMP3 TJP3 TLE1 TLR3 TM4SF5 TMED10 TMEM125 TMEM184B TMEM263 TMEM40 TMEM59 TMEM79 TMPRSS2 TMTC2 TNC TNFAIP8 TNFSF9 TNS4 TPM1 TRAFD1 TRIM5 TRIM60 TSPAN13 TSPAN3 TUBB4A TUBB6 TUFT1 TWSG1 UACA UBE2L6 UNC45B USP13 USP18 UTRN VAMP8 VCAN VGLL1 VMP1 VNN1 VPS13B VPS26A WDR7 WIPI1 WNT2B WWTR1 XKR8 YAP1 YPEL5 YWHAZ ZC3H12D ZC3HAV1 ZDBF2 ZFP36L1 ZIC3 ZNF76
Column: 41467_2019_8387_MOESM4_ESM.xlsx-DEGs_lineages_Supp_Table2-Unnamed_2
Caption: in this published article and its supplementary information files. The source data underlying Figs. **1**  Source Data

Genes (1588): AACS AAMDC AARS1 AASDHPPT AASS ABCB9 ABCC2 ABCG2 ABHD14B ABHD17B ABHD17C ABHD4 ABL1 ABRACL ABTB3 ACAA2 ACADL ACADSB ACAP3 ACOT7 ACOT9 ACOX2 ACP6 ACSBG1 ACSL1 ACSL4 ACSS2 ACTA2 ACTC1 ACTG2 ACTR5 ACVR1 ACYP2 ADAM10 ADAMTS1 ADAMTS6 ADAMTS9 ADAP2 ADD3 ADGRG2 ADGRG6 ADGRL2 ADPGK ADPRH ADPRS AEBP2 AFAP1L2 AGPAT5 AGRN AGTRAP AHI1 AHNAK AKAP12 AKAP5 AKIRIN2 ALDH18A1 ALDOC ALG13 ALG3 AMD1 AMOTL2 ANGPT2 ANK2 ANKRD24 ANKRD34B ANLN ANO5 ANO6 ANP32B ANTXR1 ANXA1 ANXA10 ANXA4 ANXA5 ANXA6 ANXA7 ANXA8 AOPEP AP1G2 AP1S2 AP2B1 AP2M1 APBA1 APBA2 APC APLP2 APOA1 APOA2 APOC3 APOM APRT AQP11 AQP3 ARF4 ARFIP2 ARG1 ARHGAP10 ARHGAP18 ARHGAP27 ARHGAP32 ARHGAP9 ARHGEF25 ARID5A ARL4A ARMC5 ARPP19 ARPP21 ART3 ARX ASAH1 ASB8 ASNSD1 ASRGL1 ASS1 ASTN1 ASXL2 ATAD2 ATG14 ATG4A ATL2 ATOSB ATP10D ATP1B3 ATP2A3 ATP5F1D ATP5MC3 ATP5PB ATP6AP2 ATP6V0A1 ATP6V0C ATP6V1F ATP8A2 ATRAID ATXN3 AUTS2 AXIN2 B3GNT3 B4GALT1 B4GALT3 B4GALT4 BAG2 BAG3 BAMBI BAZ1B BAZ2B BBX BCAR1 BCAS4 BCAT1 BCL2L14 BCOR BDNF BEND4 BEST2 BEX1 BEX3 BEX5 BIN1 BLM BMP2 BMP7 BNIP3L BOD1L1 BOLA1 BRCA1 BRINP1 BRINP2 BRPF1 BSCL2 BTG1 C11orf58 C1orf141 C1orf198 C1orf21 C2 C6orf141 CA2 CA5B CA8 CAB39L CACHD1 CACNA2D1 CACNA2D3 CALB2 CALCOCO2 CALD1 CALR CALU CAMK2D CAMKK1 CAMKV CAMTA2 CANX CAPN6 CARD19 CASP3 CASP9 CASTOR1 CBFA2T2 CBR1 CBR3 CBX1 CCDC47 CCDC6 CCDC68 CCDC9 CCK CCN2 CCNC CCND1 CCND2 CCNG1 CCNJL CCNL1 CCSER1 CCT3 CCT8 CD151 CD164 CD24 CD247 CD300C CD47 CD70 CD83 CD9 CDA CDC14A CDC42 CDC42EP2 CDC42SE1 CDCA7 CDCA7L CDH2 CDH6 CDH7 CDK14 CDK17 CEACAM19 CENPH CENPT CEP126 CEP131 CEP162 CEP170 CEP57 CEP70 CEPT1 CERS4 CES1 CFAP90 CH25H CHD3 CHFR CHGB CHI3L2 CHID1 CHL1 CHPF CHPT1 CHRNA3 CHRNA5 CHRNE CHST9 CHSY1 CIDEB CITED1 CLCN4 CLCN5 CLDN1 CLDN5 CLDN6 CLDN8 CLIP3 CLU CMTM6 CNBD2 CNDP2 CNN3 CNOT6L CNTFR CNTNAP2 COL18A1 COL23A1 COL4A1 COL4A2 COMMD1 COPA COPG1 COPG2 COPZ2 COQ8A COX17 COX5A COX6C COX8C COXFA4L3 CPE CPN1 CPPED1 CPT1C CRABP1 CRABP2 CRAT CRLS1 CRMP1 CRPPA CRYGB CRYZ CSKMT CSNK1D CSRP1 CT55 CTBP2 CTH CTNNAL1 CTNNBL1 CTPS2 CTSB CTSO CTSZ CUL1 CWF19L2 CXCL13 CXCL14 CXXC5 CYB5A CYBRD1 CYCS CYLD CYP26A1 CYP39A1 CYP4B1 CYRIA CYRIB CYSTM1 DAB2 DAD1 DARS1 DBI DCLK1 DDB2 DDI2 DDOST DDX24 DDX3Y DDX4 DDX42 DDX43 DEFB1 DEGS1 DEGS2 DEK DENND2D DFFA DGKH DHFR DHRS11 DIO2 DIPK2A DIS3L DIXDC1 DKK3 DLG2 DLGAP5 DLL1 DNAJB9 DNAJC1 DNAJC19 DND1 DNMT3A DNMT3B DOCK4 DOK5 DOP1B DPM1 DPM3 DPPA2 DPPA4 DPYSL2 DRAM2 DRC8 DRD2 DRG1 DTNB DTX2 DUSP14 DUSP3 DUSP5 DYNC1I1 DYNLL2 DYNLT3 DYRK3 DZIP1 EAF2 EBPL ECM1 EDA EEA1 EEF2K EFCAB11 EFCAB13 EFCAB7 EFEMP1 EFEMP2 EFHC1 EFHD1 EFNA1 EGFLAM EGLN3 EGR2 EGR4 EIF1AX EIF2AK2 EIF2D EIF3L EIF4A2 EIF4EBP3 EIF4G2 EIF5B ELF3 ELK1 ELMO1 ELOVL6 EMB EMC1 EMC3 EML3 ENO2 ENPEP ENTPD7 EPCAM EPHB2 EPHX1 EPM2AIP1 ERAS ERBB2 ERBB3 ERP29 ERP44 ESCO2 ESRP1 ETV1 ETV4 ETV6 EXTL3 EZR FABP3 FABP5 FADS2 FAM111A FAM120B FAM131B FAM135A FAM149B1 FAM169A FAM171B FAM178B FAM76A FANCE FBLN2 FBLN5 FBP1 FBXL17 FBXL20 FBXO9 FCER1G FCGRT FDFT1 FETUB FGF12 FGF19 FGF4 FGL2 FHIP1A FHIP2A FHL3 FICD FKBP11 FKBP4 FKBP8 FLNC FLOT2 FLRT3 FMNL2 FMR1NB FN1 FNDC7 FOLR1 FOXN3 FOXO1 FRMD4B FRRS1 FRS2 FRZB FST FUCA1 FUNDC1 FXYD3 FXYD4 FYN FZD4 FZD5 G3BP1 G3BP2 GABARAPL2 GABBR1 GABRA1 GAD2 GALM GALNS GALNT12 GAMT GART GATA4 GATA6 GATM GBA2 GBX2 GCNT1 GCNT2 GDA GDF3 GDF9 GDPD2 GEM GFPT2 GFRA2 GGCX GGT1 GIMAP8 GJA1 GJB1 GJB5 GJC1 GLDC GLI2 GLIPR1 GLIPR2 GLO1 GLP2R GLRB GLRX GLUD1 GLUL GMCL1 GMIP GMPPA GMPPB GMPR2 GNA12 GNAI2 GNAI3 GNAZ GNGT1 GNMT GNPTAB GOLIM4 GPAT4 GPC4 GPD1L GPR39 GPR50 GPRASP2 GPRASP3 GPRIN3 GPT2 GPX6 GPX8 GRAMD1B GRB14 GRB7 GRSF1 GSDMD GSS GSTP1 GTF2I GTSE1 GTSF1 GZMA H1-10 H2AZ1 H3-3A HABP2 HACD3 HAPLN1 HAPLN3 HAVCR1 HCFC2 HDAC2 HDAC5 HECA HELLS HENMT1 HERC5 HERPUD2 HES1 HES6 HEXB HEY1 HHAT HHIP HINFP HIP1 HK2 HMGB2 HMGCLL1 HMGCR HMGN3 HMGN4 HNF1B HNF4A HNRNPA0 HNRNPAB HNRNPK HNRNPM HOMER1 HOMER2 HOMER3 HPDL HPGD HPN HPS3 HSD17B12 HSP90B1 HSPA12A HSPA2 HSPA8 HSPD1 HSPE1 HTATIP2 HYOU1 HYPK IBTK ICAM1 ID1 IDH2 IDI1 IFIT5 IFNGR1 IFNLR1 IFRD1 IFT122 IFT56 IFT57 IGF2BP2 IGF2R IGSF23 IGSF8 IL12RB2 IL13RA2 IL17RC IL17RD IL21R IL4R IL6R ILK IMPA2 IMPDH2 INA ING2 INO80D INSR IQGAP2 IQSEC2 IRF2BPL IRF5 ITGA2 ITGA5 ITGB1 ITGB7 ITM2C ITSN2 IVD JADE1 JAG1 JAGN1 JARID2 JCAD JMJD1C JMJD4 JOSD2 JPH1 KANSL1 KANSL1L KAT6B KAT7 KCNAB3 KCNE3 KCNK1 KCNN1 KDELR1 KDM1A KDM2B KDM5B KDM7A KIAA1217 KIF13A KIF5C KLF17 KLF6 KLHDC3 KLHL2 KLHL25 KLK1 KLRG2 KRT18 KYAT1 L3MBTL2 LAD1 LAMB1 LAMB2 LAMC1 LAMC3 LAMP2 LAPTM4B LARGE2 LARP6 LARS1 LCLAT1 LCP1 LDHB LFNG LGALS1 LIN28B LIX1 LMAN1 LMAN2 LMNA LMO3 LNX2 LOX LPAR1 LPAR6 LPCAT2 LPCAT3 LRAT LRATD2 LRIG3 LRPAP1 LRRC1 LRRC34 LRRC59 LRRC72 LRRCC1 LRRFIP1 LSM6 LTBR LUC7L3 LUZP1 LXN LYPLA1 LYSMD3 LZTS1 MAB21L3 MACROH2A1 MAEL MAGEA10 MAGEB3 MAGED2 MAL2 MAN2A1 MANF MAP1A MAP1B MAP2K4 MAP3K4 MAP4K1 MAPK1IP1L MAPRE2 MARCKS MARVELD3 MAT2A MATCAP2 MB21D2 MBOAT1 MBTPS2 MCC MCM2 MCU MCUR1 MDH2 MDK ME1 MECP2 MED31 METTL21A METTL9 MFAP2 MFAP3 MFAP5 MGARP MGP MIB1 MICAL1 MICAL2 MID2 MIMS2 MISP3 MKI67 MKRN1 MKRN2 MLF2 MME MMP17 MMP19 MMP2 MMP3 MNAT1 MOGAT2 MON1A MORC3 MORF4L1 MOV10 MOXD1 MPC2 MPDU1 MPHOSPH8 MPZL2 MRPL1 MRPL10 MRPL28 MRPL38 MRPS6 MSH2 MSH6 MSN MST1 MST1R MTA3 MTCH1 MTHFD2 MTMR14 MTTP MTUS1 MUC20 MYBL2 MYEF2 MYL4 MYLIP MYO18A MYO1C MYO5C MYO6 NAALAD2 NANS NAP1L3 NAV2 NCOA7 NDNF NDUFB3 NDUFS2 NDUFV2 NECTIN2 NEFL NEK2 NELL2 NETO2 NFE2L3 NFIB NFYB NHERF1 NHERF4 NID1 NID2 NKX3-1 NLGN4X NME1 NME2 NMNAT3 NOS3 NOSTRIN NOX4 NPEPPS NPPB NPTN NPTX2 NR1H3 NR4A2 NR5A2 NRAS NRIP3 NSMCE4A NT5C3A NT5DC2 NUAK1 NUAK2 NUB1 NUDT14 NUF2 NUP50 NUP62CL NWD2 NXN OAT OAZ2 OCLN OGFOD3 ORAI1 ORC5 OSTC OSTM1 OTUD6B OTULINL OXT P2RX4 P2RY14 P3H4 P4HA2 P4HTM PABPN1 PACSIN1 PADI2 PAIP1 PAIP2 PANK1 PAQR8 PARD6B PARD6G PARM1 PARP1 PARP2 PARVB PBX1 PBX3 PCBD1 PCBP4 PCDH8 PCLO PCMTD1 PCP4L1 PCSK1N PCYOX1L PDCD4 PDCD6IP PDE5A PDGFRA PDGFRL PDIA3 PDIA4 PDIA6 PDZD4 PDZRN4 PEAR1 PEBP1 PECAM1 PEX5 PFKP PGA5 PGAM1 PGAP1 PGAP6 PGCKA1 PGD PGM2 PGM5 PHACTR2 PHAX PHB2 PHC1 PHF12 PHF13 PHF14 PHF20 PHKA1 PHOSPHO1 PHYHD1 PIGL PIGO PIGS PIGY PIK3C2A PIK3R1 PIP4K2C PIP4P1 PITPNM1 PITX2 PKIA PKIB PKM PKP2 PKP3 PLA2G12B PLA2G7 PLAC8L1 PLBD2 PLEKHA5 PLEKHB2 PLEKHF1 PLEKHM1 PLK2 PLOD1 PLOD2 PLPP1 PLPP5 PLS3 PM20D1 PNCK PNP PNPLA2 PNPT1 POC1A PODXL POGLUT3 POGZ PON2 POP7 POU5F1 PPA1 PPA2 PPHLN1 PPIB PPIF PPIG PPIL4 PPL PPM1B PPP1CB PPP1R14A PPP1R16B PPP1R21 PPP2R1A PPP3CC PPT2 PRADC1 PRAP1 PRCP PRDM1 PRDM14 PRDM5 PRDX1 PRDX2 PRKAA2 PRKAR1B PRKAR2A PRLHR PROS1 PRPF38B PRPF40A PRR13 PRR14L PRRC1 PRSS16 PRSS23 PRSS35 PRSS50 PRTFDC1 PRUNE2 PSAT1 PSIP1 PSMA2 PSMA5 PSMA6 PSMA8 PSME2 PSME3 PSRC1 PTCH1 PTK7 PTOV1 PTP4A2 PTPN18 PTPRN PUSL1 PWWP3B PXK PYY QPCT QSER1 QSOX1 QTMAN R3HDM2 RAB11A RAB17 RAB25 RAB29 RAB32 RAB34 RAB38 RAB39A RAB39B RAB8B RABGAP1 RAET1E RALGAPB RAP2C RASSF2 RASSF4 RASSF5 RASSF6 RB1 RBBP4 RBBP5 RBM17 RBM38 RBM46 RBP1 RBPJ RCC2 RCN1 RCN2 RCOR3 RDX REC8 RECK RESF1 RESP18 REST RETREG3 RFC3 RFFL RFX7 RGMA RGMB RGS20 RHOA RHOB RHOBTB3 RHOD RHOU RIBC1 RIC8A RIF1 RILPL2 RIMKLB RIT1 RMDN3 RND1 RND2 RNF122 RNF125 RNF128 RNF152 RNF17 RNF183 RNF2 RNF213 RNF216 ROR1 RP2 RPA2 RPL17 RPL5 RPN1 RPN2 RPP21 RRAGD RRBP1 RSF1 RSPO3 RTF1 RUNX1T1 RUSC1 RWDD3 S100A11 S100A14 S100A16 S100A9 SACS SAE1 SALL2 SAR1A SASH3 SATB2 SAXO2 SC5D SCAMP3 SCAP SCARB1 SCG5 SCIN SCML2 SCN3B SCNN1B SCRN1 SDCBP SDCBP2 SDF2L1 SEC11C SEC22A SEC23A SEC24C SEC31A SEC61A1 SEC61G SELENOM SELENOS SELENOT SELENOW SEMA4D SERPINB5 SERPINC1 SERPING1 SERPINI1 SESN1 SESN3 SETBP1 SETD3 SETD4 SETD5 SETX SFRP1 SFT2D1 SFXN1 SGK1 SGPP1 SH2D3C SHF SHISA5 SHLD2 SHROOM2 SIAE SIGIRR SIGMAR1 SIL1 SIN3A SIRT2 SIX4 SKAP2 SKIC8 SLAIN1 SLC10A4 SLC12A2 SLC13A4 SLC13A5 SLC16A1 SLC16A13 SLC16A14 SLC16A6 SLC19A1 SLC1A1 SLC1A5 SLC23A2 SLC25A11 SLC25A22 SLC25A27 SLC25A43 SLC25A6 SLC26A3 SLC26A6 SLC26A7 SLC27A4 SLC28A3 SLC29A1 SLC2A1 SLC2A2 SLC30A10 SLC30A5 SLC31A2 SLC34A2 SLC35A2 SLC35B1 SLC35D1 SLC35F2 SLC35G1 SLC37A4 SLC38A1 SLC39A11 SLC39A14 SLC39A4 SLC39A5 SLC39A8 SLC3A1 SLC3A2 SLC46A1 SLC49A3 SLC49A4 SLC51A SLC5A6 SLC66A3 SLC6A20 SLC6A6 SLC7A3 SLC7A4 SLC7A7 SLC7A9 SLCO3A1 SLCO5A1 SLIT2 SLITRK4 SMAD9 SMARCA5 SMARCAD1 SMPD1 SMS SNAP91 SNAPC1 SNCAIP SND1 SNRPE SNTB1 SNTB2 SOAT2 SOCS1 SOCS2 SOCS5 SOD1 SOD2 SORBS1 SORD SORT1 SOS1 SOX15 SOX17 SOX2 SP140 SPACA1 SPATA20 SPATA6 SPECC1L SPIC SPIN1 SPINT1 SPINT2 SPNS2 SPOCK3 SPR SPRY4 SPRYD7 SPTSSA SQLE SQOR SRF SRGAP1 SRPRA SRSF4 SRSF7 SRSF9 SSR1 SSR2 SSR3 SSRP1 ST3GAL1 ST3GAL5 ST6GALNAC3 ST6GALNAC4 STAG1 STAMBPL1 STAP1 STARD5 STARD7 STAT1 STAT4 STEAP2 STK17B STK31 STK38L STK39 STMN1 STT3A STUB1 STX11 STX12 STXBP2 SUB1 SUCLG2 SULF1 SUMO2 SUMO3 SUOX SUSD2 SWSAP1 SYAP1 SYCP1 SYCP3 SYNE2 SYNE3 SYPL1 SYTL2 SYTL5 TAC1 TACC2 TACSTD2 TAF9B TAGLN TAGLN2 TAP2 TBC1D1 TBC1D4 TBC1D5 TBPL1 TBX3 TCEAL2 TCEAL8 TCEAL9 TCP11L1 TCTN1 TDG TDRD10 TDRKH TECR TERF2 TES TEX14 TFAP2C TFCP2L1 TFF1 TGFB2 TGFBR1 TGIF1 THBS1 THY1 TIE1 TIFA TIMM8A TIMP3 TIMP4 TINAGL1 TJAP1 TJP3 TLR2 TLR7 TM4SF5 TM9SF3 TMBIM1 TMCO1 TMED10 TMED2 TMED4 TMED9 TMEM120B TMEM125 TMEM130 TMEM131L TMEM141 TMEM144 TMEM176B TMEM183A TMEM185A TMEM242 TMEM254 TMEM38A TMEM38B TMEM41B TMEM44 TMEM45B TMEM59 TMEM63B TMEM87A TMPRSS2 TMSB10 TMSB4Y TMTC2 TMUB2 TMX2 TNFRSF1A TNK1 TNK2 TNN TNNC1 TOR1A TP53BP2 TP53INP1 TPD52 TPD52L1 TPMT TRAF5 TRAFD1 TRAK1 TRAM2 TRIM10 TRIM15 TRIM24 TRIM29 TRIM3 TRIM33 TRIM36 TRIM59 TRIP6 TRNAU1AP TRNT1 TRPC7 TRPM6 TRPM7 TRPT1 TSC22D3 TSLIG3A TSPAN13 TSPAN18 TSPAN2 TSTD1 TTC21B TTC3 TTC39C TUBA1A TUBA1B TUBA4A TXLNG TXNDC11 TXNDC12 TXNDC16 TXNDC17 TXNIP TXNRD1 TXNRD2 UACA UBE2D4 UBE2E2 UBE2G1 UBR7 UBXN8 UCHL1 UCP2 UGCG UGDH UGGT1 UGGT2 UNC13A UNC50 UNC5A UNC5C UNG UPF2 UPF3B UQCRQ USH1C USP11 USP26 USP28 USP44 USP48 UTRN VAMP8 VCAN VDAC1 VGLL1 VIM VLDLR VPS37B VSIG1 VWA8 WBP1 WDR5B WDR93 WIPI1 WNK3 WNT10B WNT11 WNT16 WNT2B WWC2 WWC3 WWTR1 XK YAE1 YOD1 YPEL4 YPEL5 YWHAB YWHAQ YY2 ZAR1 ZC3HAV1 ZC3HC1 ZFAND5 ZFAND6 ZFP2 ZFP62 ZIC3 ZMAT3 ZMYM4 ZNF106 ZNF133 ZNF182 ZNF239 ZNF280D ZNF292 ZNF34 ZNF385D ZNF462 ZNF496 ZNF529 ZNF554 ZNF555 ZNF558 ZNF567 ZNF629 ZNF664 ZNF665 ZNF691 ZNF711 ZNF75D ZNF790 ZNF792 ZPR1 ZSCAN10 ZSWIM4 ZXDC
Column: 41467_2019_8387_MOESM4_ESM.xlsx-DEGs_lineages_Supp_Table2-Unnamed_9
Caption: in this published article and its supplementary information files. The source data underlying Figs. **1**  Source Data

Genes (1660): A4GALT AAMDC AASDHPPT ABCC2 ABCD2 ABCG4 ABHD12B ABHD17B ABHD3 ABHD4 ABHD5 ABI2 ABRACL ABTB2 ABTB3 ACAA2 ACACA ACAD10 ACAD11 ACADL ACAN ACKR1 ACOT4 ACP6 ACSBG1 ACSL1 ACSL4 ACTC1 ACTG2 ACTMAP ACTR1A ACVR1B ACVR1C ACVR2A ACYP2 ADAD1 ADAMTS1 ADAMTS10 ADAMTS9 ADGRA3 ADGRG2 ADGRG6 ADGRL1 ADGRL2 ADH5 ADORA2A AFAP1L2 AFF1 AFF4 AGO4 AHI1 AHNAK AK3 AK5 AKAP11 AKR1B1 AKR7A2 ALDH18A1 ALDH4A1 ALDOC ALOX12 ALOX12B ALOX15B AMD1 AMDHD1 ANAPC4 ANK2 ANK3 ANKRD1 ANKRD29 ANKRD34B ANKRD49 ANLN ANO1 ANO5 ANO6 ANP32B ANTXR1 ANXA2 ANXA4 ANXA5 AP1M1 APBA1 APLP2 APOA1 APOA2 APOC3 APOE APOM APPL2 AQP11 AQP3 ARB2A ARCN1 ARF6 ARHGAP1 ARHGAP18 ARHGAP29 ARHGEF26 ARHGEF9 ARID3B ARID5A ARID5B ARL4A ARL5B ARMCX2 ARMCX3 ARPC1B ARRB1 ARSK ARX ASH2L ASNS ASS1 ASTN1 ASXL2 ATAD2 ATCAY ATF3 ATF4 ATG3 ATL1 ATP10D ATP13A3 ATP1A1 ATP1B3 ATP2A3 ATP2B1 ATP6V0D1 ATP6V0E1 ATP6V1C2 ATP6V1D ATP6V1F ATP6V1G2 ATRNL1 ATXN1L AUNIP AUTS2 B2M B3GNT2 B3GNT3 B4GALNT2 B4GALT1 B4GALT3 B4GALT6 BACH1 BAG1 BAG3 BAIAP2L1 BAIAP2L2 BAZ1A BAZ2B BBS2 BBS7 BBS9 BBX BCAP29 BCL11A BCOR BDNF BEST2 BEX1 BEX3 BEX5 BICD1 BICDL2 BIVM BLVRA BMI1 BMP2 BMPER BPNT2 BRINP2 BRPF3 BSCL2 BTBD10 BTG2 C11orf97 C1orf21 C20orf96 C4BPA C4BPB CA13 CA2 CACNA2D1 CACNB2 CALB1 CALB2 CALCA CALCB CALD1 CALML4 CALU CAMK4 CAMKV CAP1 CAPNS2 CAPRIN2 CAPS2 CASP9 CAST CATSPERG CAV1 CBR3 CCDC148 CCDC15 CCDC169 CCDC172 CCDC18 CCDC181 CCDC191 CCDC39 CCDC47 CCDC8 CCDC88A CCDC89 CCK CCL25 CCM2 CCNA1 CCT6A CCT6B CD19 CD200 CD33 CD34 CD47 CD55 CD70 CD79B CD83 CDA CDC42 CDC42EP2 CDC42EP4 CDCA3 CDCA7 CDCA7L CDH11 CDH2 CDH9 CDK2AP1 CDKL5 CDV3 CDX4 CEMIP2 CEND1 CEP112 CEP126 CEP15 CEP19 CEP55 CERS6 CFAP299 CFAP46 CFAP68 CFAP90 CFB CFI CFL2 CFLAR CGN CH25H CHCHD4 CHD1L CHD2 CHIC1 CHL1 CHN1 CHRNA3 CHRNB2 CHST7 CHSY1 CIDEB CIDEC CIT CITED2 CLCN5 CLDN1 CLDN10 CLDN4 CLDN5 CLEC11A CLGN CLIC4 CLIC6 CLSTN3 CLU CMAS CMTM5 CMTM6 CNKSR1 CNN3 CNR1 CNST CNTLN CNTNAP2 COBLL1 COL11A1 COL14A1 COL21A1 COL4A1 COL4A2 COMMD3 COQ10B COX4I1 COXFA4L3 CPE CPEB2 CPLANE1 CPLANE2 CPNE8 CPT1C CPXM2 CRABP1 CREB3 CREB3L4 CREB5 CREBRF CREG1 CRISPLD1 CRMP1 CROCC CROT CRPPA CRY2 CRYGB CRYL1 CSRNP1 CT55 CTBP2 CTNND1 CTSB CTSO CTSV CTTNBP2 CXCL12 CXCL13 CXCL8 CXCR4 CYB561 CYB5D2 CYBRD1 CYFIP2 CYP17A1 CYP7B1 DAAM1 DAB1 DAB2 DACH1 DAD1 DBNDD1 DCLRE1A DCT DCTD DCTN3 DCUN1D1 DDX28 DDX4 DDX43 DEF6 DEGS1 DEGS2 DENND2C DENND4B DERL1 DESI2 DGKB DHFR DHX58 DIRAS3 DIS3L DIXDC1 DLC1 DLG2 DLG3 DLG4 DLG5 DLGAP5 DLST DMD DMXL1 DNAI3 DNAJB4 DNAJC16 DNAJC2 DNAJC22 DND1 DNMT3B DNTT DOCK9 DOK2 DOK5 DOP1B DPEP1 DPF3 DPPA2 DPYSL2 DPYSL3 DPYSL5 DRAM2 DRAXIN DRC12 DRD2 DRG1 DSE DSG2 DSP DTD1 DTNB DUSP1 DUSP10 DUSP11 DUSP14 DYDC1 DYNC1I1 DYNLT3 DYRK3 DZIP1 E2F7 EAF2 ECHDC2 ECM1 EDA EDEM3 EEA1 EEF2 EEF2K EFCAB5 EFEMP1 EFHD1 EFNA1 EFNA4 EGFLAM EGLN3 EHD2 EID1 EID3 EIF1AX EIF2AK2 ELF1 ELF4 ELMO1 ELMO3 ELMOD1 ELOVL4 ELP2 EMB EMC3 EMC6 EMP3 ENPEP ENPP2 ENPP4 ENSA ENTREP3 EPAS1 EPB41L1 EPOR EPS8 EPS8L2 ERAS ERBB2 ERBIN ERICH5 ESYT2 ESYT3 ETV1 EXOSC6 EXT1 EXTL3 EZH2 F2 F2R FABP3 FABP7 FAM111A FAM111B FAM114A1 FAM161A FAM162B FAM178B FAM76A FAR2 FAS FASTKD1 FBLN1 FBLN2 FBLN5 FBN2 FBXL17 FBXL7 FCHO1 FDFT1 FEM1B FGF12 FGF14 FGF17 FGF19 FGL2 FGR FHIP1A FHL1 FIGN FILIP1L FKBP11 FKBP1B FLNB FLRT3 FLVCR2 FLYWCH2 FMNL1 FMO4 FMOD FMR1NB FN1 FOS FOSL2 FOXA2 FRMD4B FRMPD1 FRZB FSD1 FTCD FUZ FXYD2 FXYD3 FXYD4 FXYD5 FYN FZD10 G2E3 G3BP1 G3BP2 GABARAPL2 GABBR1 GABRA1 GABRA2 GABRA5 GABRG1 GAD2 GAL GAL3ST3 GALK2 GALP GAMT GAN GAP43 GARNL3 GAS2 GATA3 GATA4 GATA6 GBA2 GCNT1 GCNT2 GDAP1L1 GDF9 GEM GFRA2 GGA2 GGNBP2 GGT1 GHITM GIMAP8 GIPC2 GJA1 GJB1 GJB5 GLCCI1 GLDC GLI2 GLIPR2 GLMP GLRX GLT8D2 GLUL GMPR GMPR2 GNAI1 GNAL GNG10 GNG11 GNL3 GNMT GNPDA2 GOLIM4 GPAM GPAT3 GPATCH3 GPC3 GPD1L GPHN GPR85 GPRASP2 GPRASP3 GPRC5B GPX2 GPX3 GPX6 GPX8 GREB1L GRTP1 GSC GSDMD GSK3B GSKIP GSTO2 GSTZ1 GTF2I GULP1 GZMA H2AZ1 HABP2 HADH HAPLN1 HCFC2 HDAC6 HDAC9 HELLS HELQ HEMK1 HENMT1 HERC5 HES6 HEXA HEXB HEY1 HEY2 HHEX HIGD1B HIVEP2 HJURP HLA-DOB HLCS HLTF HMBOX1 HMCES HMGB2 HMGN3 HMGN4 HNF1B HNF4A HPCA HPN HPS3 HRH1 HSBP1L1 HSD17B6 HSDL2 HSP90B1 HSPA12A HSPA2 HSPB8 HYAL3 HYCC2 ICAM1 ID2 IFNGR1 IFT122 IFT22 IFT27 IFT57 IGFBP3 IGFBP4 IGFBPL1 IGSF23 IGSF3 IGSF8 IKBIP IKBKB IKBKE IL17RD IL18 IL1RAP IL6R IMPA2 INA INKA1 INO80D INSR IQCB1 IQGAP2 IRAK1BP1 ISL1 ITGA4 ITGA5 ITGA6 ITGAV ITGB1 ITGB1BP1 ITGB4 ITIH1 ITLN2 ITPR2 JADE1 JAGN1 JAKMIP1 JAKMIP2 JAML JAZF1 JMJD1C JMJD4 JPH4 JUN KAT7 KATNIP KCNIP1 KCNIP4 KCNJ14 KCNJ3 KCNJ8 KCNK1 KCNK5 KCNN1 KCNN2 KCNT2 KCTD10 KCTD17 KCTD6 KDELR1 KDM6B KHDRBS1 KHK KIAA0408 KIF1A KIF21A KIF27 KIF5A KIF5C KIF7 KIFAP3 KIFC1 KITLG KLC2 KLF13 KLF6 KLF9 KLHDC8B KLHDC9 KLHL2 KLHL23 KLHL32 KLHL42 KLHL5 KLHL8 KLRG2 KMT2A KMT5B KPNA1 KRAS KRT18 KRT19 L1CAM LACTB LACTB2 LAMB1 LAMC1 LAMP2 LAMP5 LARP6 LARP7 LARS2 LCN15 LCOR LDB2 LDHB LEO1 LGALS1 LGR4 LGR5 LHFPL2 LHFPL6 LHX1 LIN7B LITAF LIX1 LMAN2 LMBR1 LMNA LMO3 LOX LPAR1 LPAR4 LPCAT2 LRATD1 LRATD2 LRCH2 LRIG1 LRIG3 LRP8 LRPAP1 LRRC3B LRRC59 LRRFIP1 LRRK2 LRRN1 LRRN2 LSAMP LSM6 LSS LTA4H LTBR LTC4S LXN LYPD4 MACC1 MACROD1 MACROH2A1 MAGED1 MAL2 MANBAL MANEA MAOA MAP1B MAP2 MAP2K1 MAP2K5 MAP2K6 MAP3K1 MAP3K3 MAP4K2 MAP7D1 MAP7D2 MAP9 MAPT MARCKS MATN3 MCC MCTP1 MCU MDFI MDFIC MDN1 ME1 ME2 MECOM MED24 MEIS3 MESP2 METAP1D METTL21A METTL8 MFGE8 MGAT1 MGAT5B MGME1 MGP MICAL2 MICU1 MID2 MINDY4 MIXL1 MKRN1 MKS1 MLLT11 MLXIP MMD MME MMP12 MMP13 MMP14 MMP2 MMS19 MNS1 MORF4L2 MOV10 MOXD1 MPP2 MPPED2 MPZL2 MPZL3 MRNIP MRPS6 MSN MST1 MSX1 MT1X MT3 MTFR2 MTM1 MTMR10 MTMR4 MTTP MTX2 MX1 MYEF2 MYO10 MYO1C MYO1G MYO5C MYOF NAALAD2 NAB1 NAGS NAP1L2 NAP1L3 NAT1 NBEAL1 NCEH1 NCOA3 NCOA4 NCOA7 NDUFA5 NECTIN2 NECTIN3 NEDD9 NEFL NEFM NEIL1 NEK6 NELL2 NEU1 NFASC NFATC4 NFE2L3 NFIL3 NFKBIA NFKBIE NFXL1 NHERF1 NHS NIBAN1 NID2 NINL NKIRAS1 NLGN4X NLK NLRP12 NMD3 NME1 NME6 NMI NOL8 NOP56 NOS1 NPAS1 NPC2 NPEPPS NPM2 NPTN NPY1R NPY5R NRAS NRBP1 NRCAM NREP NSUN7 NT5C NT5C2 NT5C3A NTN4 NUCB2 NUDT12 NUDT4 NUP210 NUP62CL NUS1 NWD2 NXPE3 NXPH2 OAT OCLN OGDHL OGFOD2 OGN OLFM1 OLR1 OPTN ORMDL1 OSBPL3 OSBPL8 OSMR OSTM1 OTULINL P2RX4 P2RY1 P2RY14 P4HA2 PACSIN2 PACSIN3 PADI2 PAGE4 PAMR1 PANK4 PAPOLA PAQR3 PAQR8 PARD6B PARP1 PARP12 PBDC1 PBLD PBX1 PCBP4 PCDH7 PCDH8 PCDH9 PCLO PCOLCE2 PCP4L1 PCSK1N PCYT1B PDE3A PDE3B PDGFA PDGFRA PDIA3 PDIA6 PDLIM2 PDZD4 PDZK1 PEAR1 PECAM1 PECR PELO PEMT PEX11A PEX2 PFKM PFKP PGAP3 PGCKA1 PGLYRP1 PGM2 PHACTR2 PHACTR3 PHAX PHC1 PHF20L1 PHGDH PHKA2 PHLDA1 PHLDB3 PHYHD1 PIANP PIAS1 PIDD1 PIK3C2A PIK3C2B PIK3IP1 PIK3R1 PIP4K2C PIP4P2 PITX2 PJA1 PKIB PKIG PLA2G12B PLA2G3 PLA2G7 PLAUR PLBD2 PLCB4 PLCD1 PLCH1 PLEKHD1 PLEKHH2 PLEKHM2 PLIN2 PLLP PLPP2 PLPP4 PLS3 PLXNC1 PMAIP1 PNP PNPLA4 POC1B PODN PODXL POLR1B PON2 POU5F1 PPEF2 PPIA PPID PPIF PPM1J PPP1CB PPP1R15A PPP1R15B PPP1R16B PPP1R21 PPP1R3B PPP1R9A PPP2R1B PPP2R5A PPP2R5B PPP4R4 PPT2 PRADC1 PRCP PRDM1 PRDM14 PRDM2 PRDM5 PRDX6 PREP PRKACB PRMT1 PROS1 PROX1 PRPF39 PRR13 PRR14L PRR5L PRRT3 PRSS50 PRUNE2 PRXL2A PSAP PSAT1 PSIP1 PSMA8 PTBP3 PTCH1 PTGES3 PTGFRN PTGIS PTGS1 PTGS2 PTH1R PTK2B PTN PTP4A2 PTPN4 PTPN9 PTPRD PTPRN PTPRR PUS10 PVR PXDN PYGL PYGM QDPR QPCT QSOX1 QTMAN RAB11A RAB14 RAB33A RAB38 RAB39A RAB3A RAB3C RAB6B RAB8B RABGEF1 RAD52 RAET1E RALGPS2 RANBP17 RANGRF RAP1B RAP2C RAPGEF5 RARG RASA1 RASGRP2 RASSF2 RASSF5 RAVER2 RBM11 RBM18 RBM46 RBM6 RBMS1 RCAN2 RCN1 RCN2 RDH14 RDH5 RDX REC8 REEP6 RESP18 RFK RFLNB RFX3 RFX5 RFXAP RGL1 RGMA RGN RGS10 RGS2 RGS4 RHOB RHOC RHOU RHPN2 RIBC1 RIC3 RIC8B RIF1 RIGI RIN2 RIOK3 RIPPLY2 RIPPLY3 RND3 RNF130 RNF152 RNF180 RNF220 ROBO2 RP9 RPA2 RPGR RRAGD RRBP1 RRP15 RSPO3 RSPRY1 RTN1 RTN3 RTN4 RTN4RL1 RUNDC3A RUNX1 RUNX1T1 RXYLT1 S100A10 S100A11 S100A14 S100A16 S100A9 S100PBP SALL2 SALL3 SAMD15 SANBR SAR1A SAT1 SAXO2 SAXO4 SBF2 SCAI SCARB1 SCG3 SCIN SCLT1 SCML1 SCML2 SCN3B SCN9A SCNM1 SCRN1 SCRN2 SDCBP SDCBP2 SDHAF3 SDR42E2 SEC24A SEC24D SEC31A SEC61A1 SEC61A2 SEC61G SEL1L3 SELENOP SEMA4D SEMA4F SEMA5B SEMA6D SERPINB2 SERPINB8 SERPINE2 SERPINH1 SERPINI1 SERTAD1 SERTAD3 SETD2 SETDB2 SETX SFRP1 SFRP2 SFXN1 SFXN2 SGCB SGCE SGK1 SGMS2 SGSH SH2B3 SH2D2A SH2D5 SH2D6 SH3KBP1 SHE SHFL SHISA6 SIAE SIRAL1 SIRT5 SIX4 SLAIN1 SLC10A4 SLC12A6 SLC12A9 SLC13A4 SLC13A5 SLC16A1 SLC16A12 SLC16A3 SLC16A9 SLC17A7 SLC19A3 SLC1A1 SLC1A5 SLC1A6 SLC20A2 SLC22A5 SLC23A2 SLC24A2 SLC25A12 SLC25A13 SLC25A17 SLC25A24 SLC25A6 SLC26A5 SLC26A6 SLC26A7 SLC27A4 SLC28A3 SLC2A1 SLC2A12 SLC2A6 SLC2A8 SLC30A2 SLC30A5 SLC30A7 SLC34A2 SLC35D1 SLC38A1 SLC38A2 SLC38A3 SLC39A14 SLC39A4 SLC39A5 SLC39A8 SLC3A1 SLC41A1 SLC44A2 SLC44A4 SLC4A7 SLC51A SLC68A1 SLC6A20 SLC7A3 SLC7A7 SLC7A8 SLC7A9 SLC9A9 SLC9B1 SLCO3A1 SLIT2 SLITRK3 SLITRK4 SLITRK6 SLK SLX4 SMAD3 SMAD5 SMAGP SMARCA1 SMLR1 SMS SNCA SNCB SNRPD1 SNRPF SNX7 SOCS2 SOCS5 SOCS6 SOD1 SORD SOSTDC1 SOX15 SOX17 SOX2 SP4 SPACA1 SPAG8 SPINT1 SPNS2 SPON1 SPRY4 SPTLC1 SPTSSA SQOR SRP54 SRPX SSR1 ST3GAL1 ST7 STAMBPL1 STARD5 STAT1 STAT3 STAT4 STEAP2 STK31 STK36 STK39 STMN1 STN1 STOM STON2 STOX1 STT3A STX3 STXBP1 SUSD2 SUSD4 SVIL SWAP70 SYCP1 SYNDIG1L SYNE3 SYNE4 SYNM SYNPO2 SYNPR SYT10 SYT11 SYT13 SYT5 SYT6 SYTL2 TAC3 TAC4 TACC2 TACSTD2 TAF7 TAGLN2 TAP2 TAPBP TAPBPL TAS1R1 TAT TAX1BP3 TBC1D10C TBC1D13 TBC1D20 TBC1D22B TBC1D30 TBC1D4 TBC1D5 TBC1D9B TBCEL TBX3 TCEAL2 TCEAL8 TCEAL9 TCF4 TCN2 TCP1 TCTN2 TDP2 TDRD10 TDRKH TEC TENM1 TENT5C TERB2 TERF2 TES TESC TET2 TEX9 TFAP2C TFCP2L1 TFEC TFF1 TFPI2 TGFBI TGFBR3 THBS1 THBS3 THEMIS2 THSD1 THSD7A THTPA TIMCC TINAGL1 TIPARP TJP1 TKT TLL1 TLL2 TLR7 TM7SF3 TMEFF2 TMEM102 TMEM131L TMEM169 TMEM176B TMEM177 TMEM200A TMEM260 TMEM37 TMEM41B TMEM63A TMEM74 TMEM86A TMEM88 TMEM98 TMOD3 TMSB10 TMSB4Y TMTC2 TNC TNFAIP1 TNFAIP3 TNFRSF12A TNFRSF21 TNFSF11 TNNC1 TNNI1 TNXB TOMM34 TOMM7 TOP2B TOPORS TOR1A TOX TP53INP1 TP53INP2 TPMT TRAF3 TRAF3IP2 TRERF1 TRIM33 TRIM36 TRIM43 TRIM46 TRIM9 TRPC1 TRPM6 TRPM8 TSC22D2 TSLIG3A TSPAN13 TSPAN14 TSPAN6 TTC21B TTC8 TTLL12 TTLL7 TTYH1 TTYH2 TUBA4A TUBB4B TUFT1 TUT4 TXNRD1 UBA1 UBAP2 UBE2E2 UBE4A UCHL1 UCP2 UGCG UGDH UGP2 UNC13A UNC5B UNG USP13 USP15 USP18 USP44 USP9X UTRN VAMP8 VASH2 VAT1 VCAN VCL VDAC1 VGLL1 VIL1 VPS45 VPS9D1 VSNL1 WDR47 WDR5B WDR72 WDR91 WEE1 WHAMM WIPI1 WLS WNK1 WNT1 WNT11 WNT5A WNT8A WSB1 WWTR1 XBP1 XKR5 XPO5 XRN1 YBX3 YDJC YIPF1 YOD1 YPEL5 ZAP70 ZAR1 ZBTB10 ZBTB41 ZBTB49 ZC3H12D ZC3H15 ZC3HC1 ZDHHC1 ZDHHC15 ZDHHC21 ZDHHC9 ZFAND6 ZFP36L1 ZFP42 ZIC3 ZIM3 ZKSCAN1 ZMIZ1 ZNF146 ZNF212 ZNF23 ZNF232 ZNF280D ZNF34 ZNF383 ZNF385D ZNF396 ZNF423 ZNF454 ZNF462 ZNF518B ZNF532 ZNF565 ZNF576 ZNF630 ZNF699 ZNF740 ZNF790 ZNF791 ZNF830 ZPBP2 ZPR1 ZRANB3 ZSCAN10 ZSCAN29 ZW10
Column: 41467_2019_8387_MOESM4_ESM.xlsx-DEGs_lineages_Supp_Table2-Unnamed_16
Caption: in this published article and its supplementary information files. The source data underlying Figs. **1**  Source Data

Paper: PMC6353908 (part 1 of 2)
